Source: Rummagene, which extracts columns of genes from supplementary tables. Genes are given as human symbols even where the study used another organism, and not in the table's order.

Genes (5): GPANK1, BAG6, PRB3, CLIC1, C6orf47
Column: 42523_2024_307_MOESM1_ESM.xlsx-Table_S2-Unnamed_1; 42523_2024_307_MOESM1_ESM.xlsx-Table_S3-Unnamed_1

Paper: PMC11067243
